Paper: PMC3224571
Source: Rummagene, which extracts columns of genes from supplementary tables. Genes are given as human symbols even where the study used another organism, and not in the table's order.

Column: 1756-0500-4-440.pdf-5-Gene; 1756-0500-4-440.nxml--Gene
Caption: reference genes were designed by using Beacon Designer 2.0; PPIA, TBP, RPII, β-actin, GAPDH, **1**  Information on the primers used for real time PCRPPIATBPRPIIβ-actinGAPDH18sTASK-1TASK-2TASK-3
Genes (6): GAPDH KCNK3 KCNK5 KCNK9 PPIA TBP
